Paper: PMC5722201 (part 4 of 14)
Source: Rummagene, which extracts columns of genes from supplementary tables. Genes are given as human symbols even where the study used another organism, and not in the table's order.

Column: NIHMS74480-supplement-Supplementary_Dataset_2.xlsx-S1_Gene_signatures_List-Unnamed_67; NIHMS74480-supplement-Supplementary_Dataset_3.xlsx-S1_Gene_sets_full_List-Unnamed_67
Caption: lines and their corresponding parental tissues against 159 published cancer gene-sets (Fig. 3d and **Supplementary Datasets 2**)
Genes (71): ADGRL4, AGPS, ANXA2R, ARMC6, BHLHE41, BLOC1S1, C4BPA, CBS, CCL19, CCNB2, CEP55, COG2, CYP46A1, DBN1, DICER1, DPP4, EHHADH, ETFA, FUT4, FZD9, GAS7, GNPTG, GSN, GUCA2B, GUCY2C, GYG1, HLA-DMA, HOXC6, HRG, IRF2, KDM5B, LDLRAD3, LGALS4, LHFPL2, LPIN2, MTHFD2, NOAZFP, NUDT9, PEA15, PIGF, PIK3C3, PIPOX, PPARA, PRDX3, PRIM1, PRL, PSMD4, PTH1R, PTPN2, PTX3, RAB34, RGN, RPS19, SAA4, SLC25A37, SLC38A4, SNED1, SORCS2, SPATS2L, STK40, TATDN3, TCERG1, TFIP11, THBS1, TMEM38B, TNFRSF21, TNRC6A, TXNRD1, YPEL1, ZDHHC11, ZNF138

Column: NIHMS74480-supplement-Supplementary_Dataset_2.xlsx-S1_Gene_signatures_List-Unnamed_68; NIHMS74480-supplement-Supplementary_Dataset_3.xlsx-S1_Gene_sets_full_List-Unnamed_68
Caption: lines and their corresponding parental tissues against 159 published cancer gene-sets (Fig. 3d and **Supplementary Datasets 2**)
Genes (68): ADD3, ALDH5A1, APOC4, ARMC1, ART1, ASAP1, AUNIP, BLCAP, BZW2, CANX, CD48, CDC45, CENPC, COL18A1, CTSH, DDIT3, DEK, DPYS, EMP2, EXT1, FABP5, GAPT, GDF5, HAGH, HPN, HSPA13, IGFBP4, IGSF8, KCTD3, KLF15, KPNA6, LMNB1, LY6D, LY6K, MAPK13, NDUFV2, NHLH2, NLRP5, NRP1, NUP37, ONECUT1, PBDC1, PEPD, PLK2, PLXNA4, POU2AF1, PRKCA, REG1A, RYR2, SATB2, SELENBP1, SLC20A1, SOCS2, SPNS2, SRSF2, SSU72, SULT2A1, TCIM, TNNC2, TNNT3, TRAPPC9, TTR, TUBA4A, UAP1L1, UBAP2, UBE2J1, XPR1, ZMAT5

Column: NIHMS74480-supplement-Supplementary_Dataset_2.xlsx-S1_Gene_signatures_List-Unnamed_69; NIHMS74480-supplement-Supplementary_Dataset_3.xlsx-S1_Gene_sets_full_List-Unnamed_69
Caption: lines and their corresponding parental tissues against 159 published cancer gene-sets (Fig. 3d and **Supplementary Datasets 2**)
Genes (65): ACTA2, AGTR1, AOX1, ARHGAP18, ATP6AP2, B3GNT2, C2orf42, CD48, CD81, CDK2AP1, CDO1, CIDEB, CLDN7, CLPX, CYP1A1, CYP27A1, DKC1, DOCK1, ENC1, ERGIC1, EVC, FASN, GCN1, GDNF, GLRB, GLRX2, GPT, HAT1, IGFBP3, ITIH1, KCND2, MICB, MPV17, MYBL1, OPRD1, PCGF6, PDZRN3, PLB1, PLD2, PLGLB2, PMM1, PPP1R14D, PPP2R3C, PRUNE1, PTGDS, PTP4A3, RARRES2, RECK, RETREG3, RUNDC3B, SEPHS1, SEPTIN2, SF3A1, SLC35A2, SLC38A2, SLCO3A1, SRD5A1, THOP1, TNFRSF12A, TNNC2, TRIM31, TRIR, TTK, UGT2B28, ZDHHC13

Column: NIHMS74480-supplement-Supplementary_Dataset_2.xlsx-S1_Gene_signatures_List-Unnamed_70; NIHMS74480-supplement-Supplementary_Dataset_3.xlsx-S1_Gene_sets_full_List-Unnamed_70
Caption: lines and their corresponding parental tissues against 159 published cancer gene-sets (Fig. 3d and **Supplementary Datasets 2**)
Genes (67): ABCC3, ACOT9, ALAS1, AMT, AP1S1, APAF1, APOA1, B2M, BICD1, C1QTNF12, CCDC6, CCP110, CD14, CD68, CELA3B, CENPN, CIMAP3, COL1A1, CRIM1, CYP27A1, DAO, DBI, DLG3, DSCAM, DYNC2I2, FUT1, G6PC1, GAK, GJA1, HAL, HNF4A, HSD11B1, IMPDH2, ISL2, ITPRID2, KIF4A, KNG1, MAN2A1, METTL5, MTHFD2, NEK2, PDZD2, PEMT, PLA2G12B, PLD4, POLR2F, PPP1CB, PRELP, PSMD12, RAB17, RHAG, RPA1, RPF2, SAA1, SFN, SLC25A13, SLC6A5, SLC9A1, SSR2, STAB2, STAMBP, STK35, TACSTD2, TGIF1, TUB, UCK2, ZBTB18

Column: NIHMS74480-supplement-Supplementary_Dataset_2.xlsx-S1_Gene_signatures_List-Unnamed_71; NIHMS74480-supplement-Supplementary_Dataset_3.xlsx-S1_Gene_sets_full_List-Unnamed_71
Caption: lines and their corresponding parental tissues against 159 published cancer gene-sets (Fig. 3d and **Supplementary Datasets 2**)
Genes (67): ACADM, ALAS2, ARHGEF12, ATP11A, CD40, CDCA4, CDH17, CERS2, CHKA, CXCR4, DBI, DDR1, DHX32, DMC1, DUSP18, F11, FAM135A, FITM2, FKBP5, FOXN2, GNRHR, GPC3, GPX2, GRIA2, GRWD1, GSK3A, HSD3B7, IARS2, IL6ST, KIF20B, LAMB3, LAMTOR5, LY6E, MARCKS, MMP2, MSLN, NAT2, NCAPG, NKAPL, NPPB, OSTC, PDE4DIP, PDK4, PHGDH, PIPOX, PLPPR4, PRDX1, PRG4, PRPF8, PSAP, PTP4A1, RGS2, RHOC, RPL7, RRM1, SERPINE1, SERPING1, SLC1A2, SNN, SREBF2, SSRP1, ST13, TEAD4, TGFB2, TIMP2, TMEM97, TOR3A

Column: NIHMS74480-supplement-Supplementary_Dataset_2.xlsx-S1_Gene_signatures_List-Unnamed_72; NIHMS74480-supplement-Supplementary_Dataset_3.xlsx-S1_Gene_sets_full_List-Unnamed_72
Caption: lines and their corresponding parental tissues against 159 published cancer gene-sets (Fig. 3d and **Supplementary Datasets 2**)
Genes (67): ACSM3, ADCY6, ALDH3B1, ASL, ASRGL1, BASP1, BHMT, CBX4, CCT4, CES2, CIART, CILK1, CREB5, CSTF2, CYP2C8, EGR1, EPB41L4B, F12, GALK1, GALNT5, GJB2, GMPR2, GPAA1, GSK3B, GSTT2, ITLN1, IYD, LAMP5, LARGE1, LIMCH1, LYSMD2, MDH1, MORC4, MVK, NDRG2, NDUFAF4, NUP205, OASL, PAOX, PAX9, PCDHGB6, PFN1, PIWIL1, PSAT1, PYGL, RALGAPA2, RBBP7, RGS5, RNASET2, RPL27, RPL38, RTL9, SAYSD1, SH3BP5, SIGIRR, SKIL, SLC16A4, SLIT2, SMS, SOX6, SYNJ2BP, TAC1, TMEM178A, TRIT1, TSN, UNC13D, XRCC5

Column: NIHMS74480-supplement-Supplementary_Dataset_2.xlsx-S1_Gene_signatures_List-Unnamed_73; NIHMS74480-supplement-Supplementary_Dataset_3.xlsx-S1_Gene_sets_full_List-Unnamed_73
Caption: lines and their corresponding parental tissues against 159 published cancer gene-sets (Fig. 3d and **Supplementary Datasets 2**)
Genes (65): ABCB10, AIM2, APBB3, BEX1, C4BPA, CCND2, CFHR5, CYP2B6, CYP4F2, DCXR, DYSF, EPHX2, FAM47C, GSTA1, GSTM1, H2AC4, HGFAC, HSH2D, ID2, INPP5A, KCNK4, KIF11, KIF26B, KLF5, KPNB1, LPIN1, MAB21L4, MARVELD2, MERTK, METTL3, MLF1, MRPL4, MTFR1L, NAA20, NARS1, NCBP2, NDEL1, NFKB2, PAH, PIPOX, PPIC, PRIM2, PTN, PYGB, RAPGEF4, RFC3, RGS14, RIMKLB, RND3, SART1, SEMA6A, SERPINF2, SLC22A7, SLC25A51, SLC37A4, TCAF1, TEAD4, TFRC, TMEM185B, TRIM52, TRPC4AP, TUBA8, TXN, UAP1L1, ZNF212

Column: NIHMS74480-supplement-Supplementary_Dataset_2.xlsx-S1_Gene_signatures_List-Unnamed_74; NIHMS74480-supplement-Supplementary_Dataset_3.xlsx-S1_Gene_sets_full_List-Unnamed_74
Caption: lines and their corresponding parental tissues against 159 published cancer gene-sets (Fig. 3d and **Supplementary Datasets 2**)
Genes (65): ABLIM1, ALDH3A2, ANXA3, ASAH1, ASPN, BOP1, BSCL2, C8A, CA3, CADPS2, CCR3, CDO1, CLIC3, CLTRN, COMT, CTBP2, CXXC5, CYP3A43, EFHC1, EPHA1, FGFR4, GRAP, H1-0, HSPD1, IGF1, ISG15, KCNJ3, KMO, LOX, LPL, LXN, MACROH2A2, MAD2L1, MARCKS, MARK4, MRPL17, MYO10, MYRIP, NET1, NHP2, NUCLEOLIN, NUF2, P3H4, PCK1, PCP4L1, PDGFRB, PGK1, PIK3AP1, RAMP1, RPE65, S100A11, SC5D, SH2D4A, SLBP, SLC25A12, ST14, TCP1, TFF3, TRIP13, TTLL4, TUBB, TUBB6, UGT2B15, ZNF22, ZNF473

Column: NIHMS74480-supplement-Supplementary_Dataset_2.xlsx-S1_Gene_signatures_List-Unnamed_75; NIHMS74480-supplement-Supplementary_Dataset_3.xlsx-S1_Gene_sets_full_List-Unnamed_75
Caption: lines and their corresponding parental tissues against 159 published cancer gene-sets (Fig. 3d and **Supplementary Datasets 2**)
Genes (62): ABCC3, AFM, ARMCX2, ASAP2, ATP2B2, BCO1, CDH19, COL4A1, CTNND2, CTSC, CYP2A6, DTD2, DUSP4, EIF3F, ENO3, FAAH, FCN2, FKBP4, GLUD1, H4C6, HAUS7, HMGA2, HSD3B2, IGF2, IRF2BP2, IRF2BPL, ITIH1, KCNJ8, LAMP2, LBR, MAGEB2, MAOA, MAPRE1, MMD, MPHOSPH10, MRPL51, MTHFD1, NKAPD1, NRN1, PCDHGA5, PERP, PRKCB, PRSS23, RFC4, RHBDF1, RNASEK, SACK1D, SDHC, SEMA6D, SLC16A1, SPAG11A, SPRED1, SQSTM1, SULT2A1, TGFBI, TPRKB, UBE2B, UGT3A2, UNC119, URI1, VWF, YME1L1

Column: NIHMS74480-supplement-Supplementary_Dataset_2.xlsx-S1_Gene_signatures_List-Unnamed_76; NIHMS74480-supplement-Supplementary_Dataset_3.xlsx-S1_Gene_sets_full_List-Unnamed_76
Caption: lines and their corresponding parental tissues against 159 published cancer gene-sets (Fig. 3d and **Supplementary Datasets 2**)
Genes (61): ACP5, ADRA2B, AGPAT3, AOX1, AP1S1, ARHGAP26, ATF2, CALCR, CDH17, CENPH, CPB2, CRTAP, CSRP3, CYP3A7, DDIT3, DENND2B, DTL, ECT2, EFHD1, EGFR, EPHX2, FBXW8, FCGBP, FMN2, FMO1, GDF3, GSTO1, H2AC14, H4C1, HAGH, HDAC2, HNRNPA1, IL6, ITIH5, JADE2, KLF3, LDB2, LTF, MET, MMP27, MNS1, PCSK6, PEX11A, POLR3D, PSMF1, PSPH, RAB11A, RPAP3, S100A6, SEC61G, SERPINE1, SLC12A2, SLC25A6, SLC26A4, STK26, STOM, TNFRSF19, TRIM44, ZCCHC10, ZNF134, ZNF581

Column: NIHMS74480-supplement-Supplementary_Dataset_2.xlsx-S1_Gene_signatures_List-Unnamed_77; NIHMS74480-supplement-Supplementary_Dataset_3.xlsx-S1_Gene_sets_full_List-Unnamed_77
Caption: lines and their corresponding parental tissues against 159 published cancer gene-sets (Fig. 3d and **Supplementary Datasets 2**)
Genes (61): AADAT, ABCC6, ACY1, AEN, AGPAT5, APOF, AQR, ARHGAP6, ATF6, ATP1B3, CALCOCO2, CENPE, CPN1, ECHDC3, ECHS1, EDDM3A, ELMO1, F13B, FMO4, GAL3ST1, GSAP, HAT1, HLA-F, HOXA13, HSD3B7, IGF2R, IL32, ILDR1, IRS1, ITGA8, JUND, KIAA0040, LDLR, MTHFD2, NDUFB7, NREP, ODAM, ORAI2, PCK2, PDLIM7, PELI1, PLA2G4A, PTOV1, PYGO2, RAD51AP1, REG4, SACK1D, SCD, SH3BP2, SH3YL1, SLC16A2, SLC17A9, SLC1A4, SSX3, STAM, TBL1X, TLK2, TMEM183A, TMSB4X, TOMM20, ZRANB1

Column: NIHMS74480-supplement-Supplementary_Dataset_2.xlsx-S1_Gene_signatures_List-Unnamed_78; NIHMS74480-supplement-Supplementary_Dataset_3.xlsx-S1_Gene_sets_full_List-Unnamed_78
Caption: lines and their corresponding parental tissues against 159 published cancer gene-sets (Fig. 3d and **Supplementary Datasets 2**)
Genes (60): ABCD2, ACP1, ACVR1, ALAS1, ALDH3A2, ALDH6A1, APOBEC3D, CCNF, CD46, CUL2, CYP2E1, DCAF11, DGAT2, DOCK5, DUSP5, ERCC3, EZR, FAM168B, FZD1, GAGE4, GFPT1, HDAC2, HPD, IGFALS, JAG1, JPT1, KMT2E, KRT19, LIPA, LIPH, LPIN2, LRRN1, MDFI, MYH7, NFE2L2, NIT1, NUF2, PABPC4, PAPLN, PHF5A, PIK3C2G, PSMA2, RHAG, SCD, SHC1, SLC16A1, SLC28A1, SMPX, SPRYD3, STAB1, SULT1E1, SYNPO, TEAD2, TESC, TKFC, TLR4, TMPRSS2, TMSB10, TSPAN8, UGDH

Column: NIHMS74480-supplement-Supplementary_Dataset_2.xlsx-S1_Gene_signatures_List-Unnamed_79; NIHMS74480-supplement-Supplementary_Dataset_3.xlsx-S1_Gene_sets_full_List-Unnamed_79
Caption: lines and their corresponding parental tissues against 159 published cancer gene-sets (Fig. 3d and **Supplementary Datasets 2**)
Genes (60): AGPAT2, APOA2, ARPC4, B3GALT5, C4orf33, CBS, CDKN1A, CTSG, CTSS, DCXR, DDIT3, EP300, FCGRT, FGA, FGFRL1, GHR, GRIP1, IGLL1, ITSN1, JUN, KANK3, KIFBP, LIN7A, LMO7, MEIS2, MPDZ, MYO1A, NHEJ1, PCDHGA10, PCOLCE2, PDGFA, PDGFRA, PDIA6, PLA1A, PLAT, PLCG2, PLG, PPM1B, PPP2R1B, PUS1, RACGAP1, RAN, RARA, RORC, S100A14, SCP2, SCYL2, SDSL, SFRP2, SFXN4, SLC25A13, SSR3, STOML1, TCERG1, TK1, TOX3, YBX3, ZNF213, ZNF551, ZWILCH

Column: NIHMS74480-supplement-Supplementary_Dataset_2.xlsx-S1_Gene_signatures_List-Unnamed_80; NIHMS74480-supplement-Supplementary_Dataset_3.xlsx-S1_Gene_sets_full_List-Unnamed_80
Caption: lines and their corresponding parental tissues against 159 published cancer gene-sets (Fig. 3d and **Supplementary Datasets 2**)
Genes (60): ABCA13, AGMAT, ALDH1A1, ALDH2, B4GALT3, BHMT2, BLVRB, C9, CA14, CCDC14, CDK2AP1, CDKN3, CKMT2, CPSF1, CYP51A1, DACH2, DHRS1, DKC1, DPYS, ENPP6, ESPL1, ETHE1, EXT1, FAH, GSTA4, IL2RB, KCNAB2, KCNE3, KCTD3, KLF5, MAPK13, MCTS1, MEPCE, MMD, MTMR11, ORC6, PCDHGA8, PCF11, PFKFB1, PLG, POLH, PSMD8, PTPN22, RC3H2, RGS2, SERPINB9, SERPINH1, SGCB, SLC25A30, SLC6A12, SUPT4H1, TARBP1, TBC1D8, TFB2M, TMEM143, TNFSF13, TNKS, WASF1, YTHDC1, ZNF143

Column: NIHMS74480-supplement-Supplementary_Dataset_2.xlsx-S1_Gene_signatures_List-Unnamed_81; NIHMS74480-supplement-Supplementary_Dataset_3.xlsx-S1_Gene_sets_full_List-Unnamed_81
Caption: lines and their corresponding parental tissues against 159 published cancer gene-sets (Fig. 3d and **Supplementary Datasets 2**)
Genes (62): ALDH1L1, ALDOB, ANGEL2, ANOS1, APOL2, BCLAF1, BTD, BUB1, CDA, CLDN2, COL1A2, CPPED1, CRHBP, CTRB1, CXCL10, CXCL9, DHDH, DHRS7, ECT2, F2, FAM193B, FDPS, FNDC5, GLB1, IDH1, KCNJ4, KREMEN1, LRRFIP1, LTB, MARCO, MYO1B, NREP, OPHN1, PAFAH1B3, PCLAF, PCYT2, PIWIL1, PPP2R3A, PRDX6, RER1, RFLNB, RPL12, SET, SHB, SLC12A2, SLC4A4, SOX4, SUCLG2, TCEAL8, THBS1, TIMM8A, TKFC, TMEM243, TMEM63A, TNFRSF1B, TPM1, TPX2, UBE2N, UPRT, WASHC5, XPO1, ZFTRAF1

Column: NIHMS74480-supplement-Supplementary_Dataset_2.xlsx-S1_Gene_signatures_List-Unnamed_82; NIHMS74480-supplement-Supplementary_Dataset_3.xlsx-S1_Gene_sets_full_List-Unnamed_82
Caption: lines and their corresponding parental tissues against 159 published cancer gene-sets (Fig. 3d and **Supplementary Datasets 2**)
Genes (59): ACOT1, ARID3A, BAIAP2, C6orf141, CAPN5, CCDC51, CMTM3, CTBP2, ECHDC2, EGR1, ENOPH1, FCGR3A, FGD2, FXYD1, H3C6, IGFBP4, IQGAP1, ITGA3, IZUMO1, KLK1, LEF1, LIPC, LPL, LSP1, MAB21L3, MBL2, MCM10, MCM6, MGP, MLST8, MT1M, MYCL, NSMF, NUDCD2, NUP133, OGDHL, OSBP2, PCSK6, PCTP, PNISR, PPP1CA, PROZ, PTBP2, PTPRC, RALGAPB, RBM25, RGS20, RND3, RPL24, RPS24, RYK, SERPINA6, SERPINA9, SLBP, SLC25A15, SLC6A20, TBX3, TMEM37, ZBTB45

Column: NIHMS74480-supplement-Supplementary_Dataset_2.xlsx-S1_Gene_signatures_List-Unnamed_83; NIHMS74480-supplement-Supplementary_Dataset_3.xlsx-S1_Gene_sets_full_List-Unnamed_83
Caption: lines and their corresponding parental tissues against 159 published cancer gene-sets (Fig. 3d and **Supplementary Datasets 2**)
Genes (60): ACCS, ACOX1, ADGRL1, ANP32E, ANXA3, ARF4, ATP6V0E2, BANF1, BMAL1, BTG1, C14orf93, CALML4, CCT6A, CENPM, CEP126, CKLF, COXFA4, CRYAB, CTSO, DAB2, DIP2B, EIF3J, ERO1B, FAM20B, FLNB, GADD45G, H4C4, HPRT1, HSPD1, IL1RAP, IL1RN, KIF20A, KLK15, KRT7, LECT2, LRP1, MOSPD3, MSRA, NCLN, NDUFA7, NECAB1, PAPOLA, PFKM, PODXL, PRB3, RAMP3, RARRES2, RMI2, RO60, SAA4, SACK1D, SELENOT, SLC19A3, SLC22A3, SPDYE3, SPTBN5, TENM2, TPST1, USP7, WARS2

Column: NIHMS74480-supplement-Supplementary_Dataset_2.xlsx-S1_Gene_signatures_List-Unnamed_84; NIHMS74480-supplement-Supplementary_Dataset_3.xlsx-S1_Gene_sets_full_List-Unnamed_84
Caption: lines and their corresponding parental tissues against 159 published cancer gene-sets (Fig. 3d and **Supplementary Datasets 2**)
Genes (59): ABCC1, ABCC2, AFAP1, AHCY, ARG1, BMP7, BSCL2, CD3E, CYP2C9, CYP2J2, CYP4F11, CYTIP, DSCC1, ECT2, EPHB4, FABP5, FKBP11, FYTTD1, GGT5, GLS2, GNL3, GPA33, HNRNPR, HYKK, IDI1, IL2RG, LAMA4, LDHB, LRP5, LSM2, MAPRE3, MMP13, MYCBP2, MYCN, NAGS, NEK3, NOP58, OR4K13, PDE2A, PDGFA, PIGH, PKM, PLXNA2, PPP1CC, PROS1, RBBP5, RPL34, SDK1, SH3GL3, SLAMF1, SLC43A3, SLTM, SMARCA1, SMIM14, SPTBN1, UBE2D2, UBE2Q2, ZBTB17, ZNF177

Column: NIHMS74480-supplement-Supplementary_Dataset_2.xlsx-S1_Gene_signatures_List-Unnamed_85; NIHMS74480-supplement-Supplementary_Dataset_3.xlsx-S1_Gene_sets_full_List-Unnamed_85
Caption: lines and their corresponding parental tissues against 159 published cancer gene-sets (Fig. 3d and **Supplementary Datasets 2**)
Genes (60): AGTR1, ALDH3B1, AOX1, AQP9, ARNT, AZGP1, BACE2, BET1, C1R, CCL2, CCT2, CHST5, CNGA1, CRYBB2, CTSS, CYP4F12, DSG2, ECHDC2, GCAT, GK2, GOT2, GSTO1, H4C3, HIPK2, HNRNPR, IER3, KLC3, KRTAP3-3, LGALS1, LGMN, LRP6, MAGEA9, MGLL, MRC2, MYO7B, NLRP12, NOXO1, NR0B2, OLIG1, PLPPR1, RCC1, RGS18, RIC8B, SF3B3, SLC25A13, SLC4A4, SLC51B, SLC6A14, SOX9, SRM, SUMO1, TFRC, TMEM183A, TSPAN3, TTK, TXN2, UBE2L3, UPK1B, VPS28, WARS1

Column: NIHMS74480-supplement-Supplementary_Dataset_2.xlsx-S1_Gene_signatures_List-Unnamed_86; NIHMS74480-supplement-Supplementary_Dataset_3.xlsx-S1_Gene_sets_full_List-Unnamed_86
Caption: lines and their corresponding parental tissues against 159 published cancer gene-sets (Fig. 3d and **Supplementary Datasets 2**)
Genes (57): ABCB1, AIM2, AMY1A, APOA2, ARPC2, ASB1, BTG3, C1S, CAPN6, CCDC85A, CCNA2, CD48, CDHR2, CHCHD3, CHCHD4, CPXM1, CRABP2, CYP27A1, EPB41L4A, ETF1, FAM174B, GCNT2, GMCL1, GNGT2, GPX2, H2BC15, HMGCR, ISYNA1, KDM8, MAPK8, MATN2, MCM5, MDFI, MMP11, MOXD1, MT1A, NAA38, NAP1L2, NFYC, NMU, OR4K2, PITPNB, PREB, RFTN1, RGS2, SERPINA1, SERPINE1, SLC25A10, SMPDL3A, SOWAHA, SPATA2L, SUPT4H1, SYNDIG1, TCF7L2, TPD52L2, VAMP5, YPEL1

Column: NIHMS74480-supplement-Supplementary_Dataset_2.xlsx-S1_Gene_signatures_List-Unnamed_87; NIHMS74480-supplement-Supplementary_Dataset_3.xlsx-S1_Gene_sets_full_List-Unnamed_87
Caption: lines and their corresponding parental tissues against 159 published cancer gene-sets (Fig. 3d and **Supplementary Datasets 2**)
Genes (58): ADH4, ADIPOR2, AGRN, AHCYL2, AMOT, ANKRD29, APOBEC3C, BMI1, C5, CCND3, CD200, CFHR1, CKS1B, CRABP1, CYP26B1, CYP2J2, DBNDD2, DCP2, ECM1, ENO1, ENPP2, EPHX1, ESRRG, EXOC4, FDPS, GATA6, GPLD1, IGFBP5, KIF18B, LMOD1, LPAR3, MAPRE2, MET, MPC2, MYH9, NNAT, NTAN1, RBM34, RDH16, RFTN1, RNASEH2A, RPS27, S100A9, SEMA6A, SLC12A4, SLC40A1, SLPI, SND1, SOD3, SSRP1, ST14, ST6GALNAC1, STK24, TFPI, TMEM144, TNPO3, XRCC5, ZFAND5

Column: NIHMS74480-supplement-Supplementary_Dataset_2.xlsx-S1_Gene_signatures_List-Unnamed_88; NIHMS74480-supplement-Supplementary_Dataset_3.xlsx-S1_Gene_sets_full_List-Unnamed_88
Caption: lines and their corresponding parental tissues against 159 published cancer gene-sets (Fig. 3d and **Supplementary Datasets 2**)
Genes (57): ADSL, AGL, APOBEC1, ARHGAP18, ATF4, BRIX1, CCNA2, CDY2A, CFHR4, CRIP1, DRC8, ECI1, EDEM2, ELP1, EMD, FLVCR1, FRS3, GAS2L3, GCHFR, GHR, GJC1, GTPBP4, H2BC11, IARS2, IL1RAP, IMMP2L, ISG20, MAL2, MAP3K14, MATK, MCUB, MMP2, MRPS2, MT1G, MUC4, NDUFA7, PDGFRA, PLGLB2, POFUT1, PUS7, RCN1, RCN2, RPS6, RUNX1, S100A11, S100A13, SEMA6D, SMARCC1, SPTA1, TBCD, TMEM63B, TMEM64, TRIM22, TRPC6, TST, TTC39C, ZNF672

Column: NIHMS74480-supplement-Supplementary_Dataset_2.xlsx-S1_Gene_signatures_List-Unnamed_89; NIHMS74480-supplement-Supplementary_Dataset_3.xlsx-S1_Gene_sets_full_List-Unnamed_89
Caption: lines and their corresponding parental tissues against 159 published cancer gene-sets (Fig. 3d and **Supplementary Datasets 2**)
Genes (55): ABCA8, ACTC1, AKR1D1, CHGB, CLGN, CMTM7, COL1A2, COPRS, CORO1A, DNAJC12, DUSP4, ECT2, F9, FAAH, FABP5, GADD45G, GDF10, GLDC, GPRC5B, H2AC16, H2BC5, HES1, HIBADH, IFI16, ITGA2, KLHL41, LARS1, LGALS4, MAP4K4, MINDY3, MMP7, PAH, PCM1, PDZK1, PITX2, PKLR, RCC2, RHBG, RPL24, RPS3, SDHC, SELENOP, SERPINA10, SLC10A1, SLC22A5, SOX4, SYMPK, TAF2, TFG, THG1L, TMEM82, TRADD, UQCC6, UXS1, ZWINT

Column: NIHMS74480-supplement-Supplementary_Dataset_2.xlsx-S1_Gene_signatures_List-Unnamed_90; NIHMS74480-supplement-Supplementary_Dataset_3.xlsx-S1_Gene_sets_full_List-Unnamed_90
Caption: lines and their corresponding parental tissues against 159 published cancer gene-sets (Fig. 3d and **Supplementary Datasets 2**)
Genes (56): ABCG5, ACSL5, ADAR, AIG1, AMIGO2, ASXL2, C4orf33, CCKBR, CCT2, CD24, CDKAL1, CNIH4, COL4A3, CYBRD1, CYP4F2, CYP7A1, DYNLL1, ENTPD5, F13B, GM2A, GNAI1, GPR87, INAVA, LAMB4, LPIN2, MMP9, NISCH, NONO, NPM1, NT5DC2, ODR4, OR4K15, PACRG, PDGFA, PDK1, PLAAT3, PLCB3, PLEKHB1, PLG, PNMA1, PTP4A3, RAB3A, RAD21, RTL5, SFT2D2, SLC17A3, SLC25A4, SOX18, SRSF3, TAL1, TFPI2, TOB1, TP53BP1, UQCRB, ZBTB48, ZNF365

Column: NIHMS74480-supplement-Supplementary_Dataset_2.xlsx-S1_Gene_signatures_List-Unnamed_91; NIHMS74480-supplement-Supplementary_Dataset_3.xlsx-S1_Gene_sets_full_List-Unnamed_91
Caption: lines and their corresponding parental tissues against 159 published cancer gene-sets (Fig. 3d and **Supplementary Datasets 2**)
Genes (56): ARPC1B, BHLHE40, BLVRB, CA8, CCNB1, CD93, CD99L2, CDC34, CDKN1C, CEP55, CTSB, DDX27, DUSP2, FKBP1B, GHR, GPC1, GSTK1, GTF3C2, HES4, HIVEP2, LARP6, MATN4, MMP9, MRPL46, MRPS6, MTRFR, MYC, NCALD, NME4, NUSAP1, PCNA, PDGFA, PIGC, PKDCC, PLG, PPP1R15A, PPP1R3C, PSMD14, RAD52, RECQL, RPL27, RPS20, RRM2, SETDB1, SLAMF6, SLC12A6, SLC1A5, SLC38A3, SMARCAD1, SORL1, SPP1, TBL1X, TREM2, TRPM2, TTC39C, UTP4

Column: NIHMS74480-supplement-Supplementary_Dataset_2.xlsx-S1_Gene_signatures_List-Unnamed_92; NIHMS74480-supplement-Supplementary_Dataset_3.xlsx-S1_Gene_sets_full_List-Unnamed_92
Caption: lines and their corresponding parental tissues against 159 published cancer gene-sets (Fig. 3d and **Supplementary Datasets 2**)
Genes (55): ACP1, AKR1C3, ARG1, ATP1B1, C1QBP, C1R, C2, CD1D, CD46, CELF2, COL3A1, COX5B, CREB1, CTH, CTSF, CYP2E1, DPYSL3, DTL, ENO2, EVL, FGD6, FTH1, GLUD1, HEBP1, HSPA1B, LLPH, LMNA, LMNB1, MAPRE1, MBNL3, MLLT3, NANOG, NOCT, NPNT, OR2L2, PCDH11Y, PIGM, PLPP3, PRAP1, PTBP3, RABGGTB, RBP4, SAA4, SHCBP1, SLC12A8, SLC22A7, SLC25A36, SLC29A3, STK25, STT3A, SULT1B1, TMEM150A, TRIP12, ZNF669, ZPBP

Column: NIHMS74480-supplement-Supplementary_Dataset_2.xlsx-S1_Gene_signatures_List-Unnamed_93; NIHMS74480-supplement-Supplementary_Dataset_3.xlsx-S1_Gene_sets_full_List-Unnamed_93
Caption: lines and their corresponding parental tissues against 159 published cancer gene-sets (Fig. 3d and **Supplementary Datasets 2**)
Genes (53): ACBD3, ALG13, ARHGAP4, ASPH, ATOX1, ATP2C1, BCL2L15, BLVRA, CASP1, CAT, CCNG1, CRYAB, CSRNP3, CTC1, CXADR, CYP4V2, DDX27, DENR, DNMT1, ETNPPL, GLUD1, GRB10, H4C3, HIC2, JAGN1, KCNK2, KCNT2, LGALSL, LRRFIP1, MAP4K1, MPV17, MRPL35, NDUFB5, NFATC1, PKHD1, PNPLA3, PSMA3, REG3A, REX1BD, SKA2, SKP2, SLC1A1, SLC25A23, SLC29A1, SSU72, SVEP1, TMED3, TMEM184C, TNFSF4, TP53BP2, UBE2D1, VPS36, VSTM1

Column: NIHMS74480-supplement-Supplementary_Dataset_2.xlsx-S1_Gene_signatures_List-Unnamed_94; NIHMS74480-supplement-Supplementary_Dataset_3.xlsx-S1_Gene_sets_full_List-Unnamed_94
Caption: lines and their corresponding parental tissues against 159 published cancer gene-sets (Fig. 3d and **Supplementary Datasets 2**)
Genes (54): ABCB1, ADIPOR2, ALDH18A1, ANLN, ARHGAP32, ARL16, BTD, C8A, CBR1, CCDC86, CHKA, CPN2, CSNK1E, EIF3F, FLNA, GJA1, GLIS3, GNAI2, GPX6, GSE1, HAT1, INHBE, JAG1, KIRREL2, MCTP2, MDFI, MED7, MRPS28, MTTP, NBPF1, NCEH1, NEMP1, NKD1, PAIP1, PEG3, PGM1, PHLDA3, PON1, RGN, RTP3, SAPCD1, SDHC, SERPIND1, SLC37A4, ST14, SYNE2, TECR, TLCD3A, TSPAN33, UBTF, VTI1A, XAGE2, YAP1, YKT6

Column: NIHMS74480-supplement-Supplementary_Dataset_2.xlsx-S1_Gene_signatures_List-Unnamed_95; NIHMS74480-supplement-Supplementary_Dataset_3.xlsx-S1_Gene_sets_full_List-Unnamed_95
Caption: lines and their corresponding parental tissues against 159 published cancer gene-sets (Fig. 3d and **Supplementary Datasets 2**)
Genes (56): ANGEL2, BICC1, C5orf22, C9, CA1, CDH13, CHN1, CPB2, CX3CR1, CXCR2, CYP2D6, DNAJC7, DSC2, EIF4EBP1, FARSA, FCN1, FOXQ1, GALNT7, GBA1, GCKR, GJB3, GOLM1, GYS2, HAMP, HLF, HOGA1, HSP90AB1, IGF2, KIF15, KRT10, LAMA3, LPAR4, MAN2B2, MDM2, MFSD2A, MMP11, MRPL34, NAA11, NLK, PAG1, PHF21A, PRPF6, RAB30, RAD52, RBBP9, RGS7, SDHB, SLC35F2, SMYD3, SOCS1, TRIP13, TSPAN6, UBE2D4, UGT1A10, ZNF266, ZNF791

Column: NIHMS74480-supplement-Supplementary_Dataset_2.xlsx-S1_Gene_signatures_List-Unnamed_96; NIHMS74480-supplement-Supplementary_Dataset_3.xlsx-S1_Gene_sets_full_List-Unnamed_96
Caption: lines and their corresponding parental tissues against 159 published cancer gene-sets (Fig. 3d and **Supplementary Datasets 2**)
Genes (54): AASDHPPT, ACAA2, ACOT2, ADGRG1, ANXA1, ATP5PB, BCL2L14, BUB1B, C1RL, CABP1, CCNB2, CES2, CYBRD1, CYP2C8, FKBP2, GCKR, H2BC21, HDAC7, HOXA5, IFI16, IRS1, MBD1, MRPL15, MRPL34, MRPL42, MRPL53, MRPS27, N4BP1, NRCAM, NRXN3, NUP133, P2RY13, PAK1, PCK1, PHGDH, POLR2F, PTOV1, QSOX1, RAB3A, RASGRP1, RPP21, RPS7, SEC14L1, SELENBP1, SFI1, SIX4, SLC23A1, SMARCA2, SULT2A1, SUSD4, TK2, TMEM71, TPD52, ZNF613

Column: NIHMS74480-supplement-Supplementary_Dataset_2.xlsx-S1_Gene_signatures_List-Unnamed_97; NIHMS74480-supplement-Supplementary_Dataset_3.xlsx-S1_Gene_sets_full_List-Unnamed_97
Caption: lines and their corresponding parental tissues against 159 published cancer gene-sets (Fig. 3d and **Supplementary Datasets 2**)
Genes (55): ABAT, ADD1, ALB, ALOX5AP, ANKRD46, C8G, CHCHD1, CLPP, CPD, CPQ, CRAT, CSNK1D, CSNK2A2, DKK3, DYNLRB1, DYRK3, EDDM3B, GMNN, GOT1, GPC4, GSDME, HELLS, HMGA2, HMMR, HOOK2, HSPG2, LAMP2, LUC7L3, MMP12, MRPL24, MVK, NIT2, NRP1, OGDHL, OLR1, OR4M1, PAFAH2, QPRT, RAN, RELN, REM2, RNF126, SAA4, SEL1L3, SMG5, SP6, TBC1D31, TJP2, TMEM192, TMEM245, TNIP3, TSPAN6, U2SURP, VCL, XRCC5

Column: NIHMS74480-supplement-Supplementary_Dataset_2.xlsx-S1_Gene_signatures_List-Unnamed_98; NIHMS74480-supplement-Supplementary_Dataset_3.xlsx-S1_Gene_sets_full_List-Unnamed_98
Caption: lines and their corresponding parental tissues against 159 published cancer gene-sets (Fig. 3d and **Supplementary Datasets 2**)
Genes (55): ABCC1, ACO1, ACYP2, ADAMTS2, ANO3, APIP, ATAD2, BASP1, BUB1, C8G, CETN2, CSNK2A1, DDOST, DLAT, DMTF1, FBP1, FGD6, FNDC3B, FUT8, H2BC15, H4C1, HLA-DRB3, HMGB1, HTRA3, JAK1, KCTD3, KRTAP13-1, MAP3K14, MCAM, MDM4, MRS2, NCS1, NEDD9, NTRK2, PGRMC1, PLAU, PLPP1, POLR1A, PPARD, PVR, RHBG, RIDA, RPA2, RRAS, SARDH, SLC10A1, SLC20A2, SYPL1, TREX2, TSGA13, VPS41, YWHAG, ZFY, ZMYM4, ZWILCH

Column: NIHMS74480-supplement-Supplementary_Dataset_2.xlsx-S1_Gene_signatures_List-Unnamed_99; NIHMS74480-supplement-Supplementary_Dataset_3.xlsx-S1_Gene_sets_full_List-Unnamed_99
Caption: lines and their corresponding parental tissues against 159 published cancer gene-sets (Fig. 3d and **Supplementary Datasets 2**)
Genes (52): ABCB4, ADORA1, C2CD5, CASK, CD37, CKB, CLDN1, CSNK1D, CTBP2, CTPS1, CTTN, DDOST, DHRS7, ENOPH1, FGFBP1, FLNA, GADD45G, GCDH, GGCX, GLYAT, HEXA, INSIG2, IVD, KRT17, LIMK1, MACROD1, MARCO, MPDZ, MYL9, MYO1B, NBEAL1, NUDT21, OSBPL1A, PDGFRA, PIGF, PM20D2, PTGR2, RCAN1, RHOA, ROMO1, RTKN, SAA1, SLC25A45, SSX4B, TBC1D15, TEAD2, TMEM126B, TMEM45A, TPRKB, TRIM26, UGT2B15, ZNF354A

Column: NIHMS74480-supplement-Supplementary_Dataset_2.xlsx-S1_Gene_signatures_List-Unnamed_100; NIHMS74480-supplement-Supplementary_Dataset_3.xlsx-S1_Gene_sets_full_List-Unnamed_100
Caption: lines and their corresponding parental tissues against 159 published cancer gene-sets (Fig. 3d and **Supplementary Datasets 2**)
Genes (54): ACLY, APOA4, ARHGAP19, ASPM, ATP1A1, B4GALT6, BDH2, CCR5, CLDN1, CPVL, CSAG2, CSF2RA, CTNND2, CYP1A2, CYP39A1, CYSTM1, DCTN2, DEPDC5, FGF13, FKTN, HJURP, KHSRP, KMT5B, LAP3, LBH, LONP1, LTBP1, MAOA, METTL5, MT1F, MYOM1, NDN, NFKBIA, PDCD10, PDIA5, PGK1, PITX2, PMP22, PNO1, PSMA7, PTGFR, RGL2, SATB1, SEC23A, SELENBP1, SLC28A2, SPRR1A, SPTSSA, TIA1, TLR2, TP53TG3, VCAN, ZNF511, ZZZ3

Column: NIHMS74480-supplement-Supplementary_Dataset_2.xlsx-S1_Gene_signatures_List-Unnamed_101; NIHMS74480-supplement-Supplementary_Dataset_3.xlsx-S1_Gene_sets_full_List-Unnamed_101
Caption: lines and their corresponding parental tissues against 159 published cancer gene-sets (Fig. 3d and **Supplementary Datasets 2**)
Genes (53): ADH6, ARHGAP18, ARHGAP45, ATP2B1, ATP6V0A1, CABYR, CAMSAP2, CCNA2, CD3D, CMTM3, COL18A1, COL1A2, CPEB3, CPT2, CXCL6, CYP51A1, DCT, DECR1, EML4, FGB, FKBP10, GLDC, GPD2, GTPBP10, H3-7, H4C12, HGD, HK2, MRPL13, MSH6, NFKBIA, NOP10, NSUN6, PIEZO1, PIP4K2B, PLAUR, PLBD1, PLK2, PPP1CC, RHBDD3, SEC63, SLC16A1, STRN3, TAGLN, TFRC, TMEM209, TNF, TYROBP, UBR5, VTN, WASHC5, ZC2HC1A, ZNF165

Column: NIHMS74480-supplement-Supplementary_Dataset_2.xlsx-S1_Gene_signatures_List-Unnamed_102; NIHMS74480-supplement-Supplementary_Dataset_3.xlsx-S1_Gene_sets_full_List-Unnamed_102
Caption: lines and their corresponding parental tissues against 159 published cancer gene-sets (Fig. 3d and **Supplementary Datasets 2**)
Genes (54): ACSS3, ARHGAP30, ASB4, ASCL1, ATG16L1, BCL11A, BICC1, BMP4, C1GALT1, C9, CES1, DAO, DNTT, DUOXA1, EFEMP1, FMO5, GPD1, GREB1, GSTA2, IL7R, KHDRBS1, KHK, LAPTM4B, MAT1A, MLPH, MPC2, NEB, NEK2, NET1, NGF, NUCLEOLIN, P4HB, PDE4B, PGRMC2, PORCN, PRR15L, PSMB7, PTS, RHOA, SCNN1D, SEL1L3, SERPINH1, SHB, SLF1, SRI, SSTR2, SSX7, TAF15, TMEM181, TNFRSF25, TSG101, USP32, ZBTB33, ZIC2

Column: NIHMS74480-supplement-Supplementary_Dataset_2.xlsx-S1_Gene_signatures_List-Unnamed_103; NIHMS74480-supplement-Supplementary_Dataset_3.xlsx-S1_Gene_sets_full_List-Unnamed_103
Caption: lines and their corresponding parental tissues against 159 published cancer gene-sets (Fig. 3d and **Supplementary Datasets 2**)
Genes (50): AFF4, ALDH3A2, ASPSCR1, C1QBP, C7, CAPG, CENPE, CETN2, COL4A3, COLEC11, CTNND1, DCXR, DDT, EGFL6, ELOVL6, FLRT3, FUNDC1, GPX4, GRIK1, HIBADH, KIF2C, KIF5C, LCMT2, MARCKS, MICAL1, MKI67, MRPS2, NGDN, NUF2, NUP153, OS9, PCSK6, PER3, PGM5, PLAAT3, PLEKHA3, POU5F1, SARS2, SETD5, SLC22A9, SLC8B1, TFF3, TINAGL1, TMC7, TSPY1, UBA7, VWF, ZNF185, ZNF646, ZNF865

Column: NIHMS74480-supplement-Supplementary_Dataset_2.xlsx-S1_Gene_signatures_List-Unnamed_104; NIHMS74480-supplement-Supplementary_Dataset_3.xlsx-S1_Gene_sets_full_List-Unnamed_104
Caption: lines and their corresponding parental tissues against 159 published cancer gene-sets (Fig. 3d and **Supplementary Datasets 2**)
Genes (53): ALS2, ANXA10, APCS, ARMC3, BNIP2, CALCR, CAMP, CCNA2, CCND1, COQ8A, COQ8B, DENR, DPYS, DUSP6, ECHS1, ELL2, GLUD1, GTF2H4, H2AC13, HADH, HSPA2, IMP4, LIFR, LPCAT1, LSP1, MASP2, MELK, MICALL1, MIS18A, MPDZ, NCK2, NEK2, NENF, ONECUT2, OTC, PARD6G, PBK, PCK2, PLPP3, PLSCR2, PTK6, RDH16, RPS3A, RRP8, SELENBP1, SLC22A15, SLC41A2, SLC51A, SOX9, TBC1D19, TEF, TPR, ZG16
